Paper: PMC8851317
Gene lists read by software from the paper's tables and supplementary files (Rummagene). Names were converted to human gene symbols, whatever the organism studied; row order is not kept.

Column: fimmu-13-809872.nxml--Gene
Caption: Table 3 , and 8504 genes were significantly correlated at the transcription level ( **Table 4**)  Genes were significantly correlated with m6A regulators at the transcription level (top 20)VCPIP1AKAP11LRCH1QRICH1MTDHCEBPZKIAA0196ARFGEF1VWA8YTHDF3KIAA1429UTP14CPROSER1WDR82WDR43UBR5ELF1CENPC
Genes (18): AKAP11 ARFGEF1 CEBPZ CENPC ELF1 LRCH1 MTDH PROSER1 QRICH1 UBR5 UTP14C VCPIP1 VIRMA VWA8 WASHC5 WDR43 WDR82 YTHDF3

Column: fimmu-13-809872.nxml--gene_m6A
Genes (6): LRPPRC RBM15B VIRMA YTHDC1 YTHDF3 ZC3H13

Column: Table_4.xls-Data_Sheet_4-SYMBOL
Caption: m6A regulator-related genes in the top ten pathways were selected for subsequent analysis ( **Supplementary Tables 4**)  187 genes in the top 10 enriched Kyoto Encyclopedia of Genes and Genomes pathways  Click here for additional data file
Genes (187): ACTB ACTN1 ADCY3 ADCY7 ALDH3A2 AMFR AP2B1 ARAP3 ARF4 ARFGEF1 ARHGDIA ASAP1 ASAP2 ATG12 ATG4D ATG7 ATP6V1C1 ATP6V1E2 ATP6V1H BCAR1 BRCA1 CAB39L CAMKMT CAPZB CBX3 CDC42 CHMP2B CLTC CRK CSNK2A2 CTNNA1 CTNNB1 CYCS CYTH3 DAD1 DERL2 DLD DNAJA2 DNAJC5 DNM2 DOT1L DVL2 EDEM1 EHD3 EIF2AK1 EIF2AK2 EPN2 EPS15 ERCC8 ERN1 EZH1 FANCL FBXW11 FBXW7 FNBP1L FNIP2 FOXO1 FOXO3 FZD6 FZR1 GAB1 GNA11 GRK6 HADHA HERC3 HGS HMGB1 HSPA4L HSPH1 IGF2R INSR IQSEC1 ITPR1 KEAP1 KIDINS220 KMT2E LAMTOR3 LDLRAP1 LPIN1 MAN1A2 MAP2K2 MAP2K4 MAP2K7 MAP3K1 MAP3K3 MAP3K4 MAP3K5 MBTPS1 MMP14 MOGS MTMR14 MTMR4 MTOR NFKB1 NFKBIA NGLY1 NSD1 P4HB PARD6B PHYKPL PIAS4 PIP5K1C PLOD3 PRDM2 PREB PRKCA PRKCD PRKCE PRKCZ PSEN1 PTK2 PTPRF RAB11FIP4 RAB11FIP5 RAB1A RAB33B RABEP1 RAC1 RAF1 RB1CC1 RCHY1 RIPK2 ROCK2 RPS6KA1 RPS6KA2 RPS6KB1 RPTOR SAR1B SEC13 SEC23A SEC24D SEC31A SEL1L SETD2 SETD7 SETDB2 SGK1 SH3GLB1 SKP1 SLC38A9 SMAP1 SMAP2 SMCR8 SMURF1 SMURF2 SNAI1 SNAI2 SNX2 SNX6 SOS1 SOS2 SQSTM1 SRC SSX2IP STAMBP STK11 STRADA STT3B TAB2 TECPR1 TIFA TMLHE TP73 UBE2D3 UBE2E1 UBE2J2 UBE2O UBE2V2 UBE2Z UBE4B UBR5 UBXN6 UGGT2 ULK2 VDAC1 VHL VPS25 WASF1 WASF2 WDR59 WIPI2 WWP1 WWP2 YWHAE ZFYVE1 ZFYVE16 ZFYVE9

Column: Table_6.xls-correlation_between_PDL1_CD274-gene_m6A
Caption: and the correlation between other m6A methylation regulators and PD-L1 is shown in the **Supplementary Table 6**  The correlation of m6A regulator expression and PD-L1 expression  Click here for additional data file
Genes (21): ALKBH5 CBLL1 ELAVL1 FMR1 FTO HNRNPA2B1 HNRNPC IGF2BP1 LRPPRC METTL14 METTL3 RBM15 RBM15B VIRMA WTAP YTHDC1 YTHDC2 YTHDF1 YTHDF2 YTHDF3 ZC3H13

Column: Table_2.xls-Data_Sheet_2-BCAS3
Caption: related to the expression of m6A regulators. The specific 1598 genes are shown in **Supplementary Table 2**  1598 genes that are significantly correlated at all three levels  Click here for additional data file
Genes (1583): AAK1 AAR2 AARS1 AASDH AATF ABCE1 ABHD4 ABHD5 ABR ABRACL ACIN1 ACLY ACTB ACTN1 ACVR2B ADAM17 ADAM19 ADAMTS2 ADAMTS6 ADCY3 ADCY7 ADGRG1 ADI1 ADNP ADORA2B ADPRS ADRM1 AFDN AFF1 AFF4 AFG1L AFG2A AFTPH AGBL5 AGGF1 AGL AGO2 AGO3 AGO4 AGRN AHCYL1 AHDC1 AHI1 AHR AIFM1 AIMP1 AIMP2 AK9 AKAP1 AKAP10 AKAP12 AKAP9 ALAS1 ALDH3A2 ALMS1 ALPK1 AMD1 AMFR ANKFY1 ANKIB1 ANKMY2 ANKRD11 ANKRD17 ANKRD28 ANKRD46 ANLN ANO10 ANTXR1 ANXA4 AOC3 AP1AR AP1G1 AP2B1 AP3D1 AP4S1 APBA3 APC2 ARAP3 ARB2A ARF4 ARFGEF1 ARFIP1 ARGLU1 ARHGAP10 ARHGAP18 ARHGAP24 ARHGAP26 ARHGAP27 ARHGAP29 ARHGAP39 ARHGDIA ARHGEF28 ARHGEF3 ARHGEF6 ARID1A ARID1B ARIH2 ARL15 ARL8B ARMC1 ARMC2 ARRDC3 ARSB ARSK ASAP1 ASAP2 ASCC3 ASPH ASXL2 ATAD2 ATG12 ATG4D ATG7 ATL2 ATP1A1 ATP5PB ATP6AP1 ATP6V1C1 ATP6V1E2 ATP6V1H ATP9A ATXN7 ATXN7L1 ATXN7L3 AVL9 AXIN2 AZI2 AZIN1 B3GAT2 B3GNT2 B4GALT5 BABAM2 BANP BAP1 BBS2 BBS9 BCAR1 BCAS2 BCLAF1 BCORL1 BLCAP BLTP1 BMP2K BPNT2 BPTF BRCA1 BRIP1 BRMS1L BRPF1 BTBD2 BTBD8 BTF3L4 BZW2 C16orf95 C17orf67 C1D C1GALT1 C1orf174 C1orf52 C2orf42 C3orf38 C4orf36 C5orf24 CAB39L CABLES2 CACHD1 CACTIN CAD CAMKMT CAMTA1 CANT1 CAPN7 CAPZB CASKIN2 CASP6 CASZ1 CBFB CBR4 CBX1 CBX3 CBX4 CC2D1B CCDC125 CCDC146 CCDC51 CCDC71 CCN4 CCNA2 CCNB1 CCNB1IP1 CCNC CCNG1 CCNG2 CCNH CCNI CCT7 CCZ1 CCZ1B CD164 CD99L2 CDC14A CDC25A CDC25C CDC40 CDC42 CDC42EP4 CDC42SE2 CDH13 CDH24 CDH5 CDK13 CDK14 CDK6 CDK8 CDKN3 CDS1 CDT1 CELSR2 CENPE CEP104 CEP135 CEP250 CEP44 CEP57L1 CEP68 CEP85L CEPT1 CGGBP1 CHAF1A CHD3 CHD6 CHD8 CHD9 CHMP2B CHRAC1 CLASP2 CLCN3 CLCN6 CLIC4 CLK4 CLOCK CLSPN CLTC CLUH CMIP CMTM4 CNOT1 CNOT6 CNOT6L CNOT8 CNP CNTROB COASY COG5 COG6 COL14A1 COL1A1 COL1A2 COMMD10 COPS3 COPS4 COPS5 COQ2 COQ3 COX10 COX7A2L CPD CPEB4 CPNE2 CPT2 CRACD CRBN CRIM1 CRK CRLF3 CSDE1 CSNK1D CSNK1G2 CSNK1G3 CSNK2A2 CSTF1 CTCF CTNNA1 CTNNB1 CTSO CTTNBP2NL CUX1 CWC27 CYB561 CYB561D1 CYC1 CYCS CYRIB CYTH3 DAD1 DAG1 DALRD3 DAZAP1 DBF4B DBT DCAF1 DCAF4 DCAF5 DCAF7 DCAKD DCLRE1B DCTN1 DCTN4 DDX42 DDX46 DDX5 DDX56 DENND1C DEPDC1B DERL2 DFFB DGKH DGUOK DHCR24 DHX30 DHX57 DIAPH3 DIDO1 DKC1 DLD DLEU7 DLGAP4 DMXL1 DNAAF2 DNAJA2 DNAJB14 DNAJB9 DNAJC11 DNAJC5 DNAJC7 DNAJC8 DNM2 DNMT1 DNMT3A DOCK4 DOCK9 DOT1L DPM1 DPP9 DPY19L1 DPY19L4 DPY30 DPYD DRG2 DSCC1 DSE DSN1 DTNB DTWD2 DUS3L DUS4L DUSP11 DVL2 DYNC1LI1 DYNLL2 DYNLT1 E2F6 EBAG9 EBF1 EBNA1BP2 ECE1 ECSIT EDEM1 EEF2 EEIG2 EFCAB14 EFNB2 EFR3A EHBP1 EHD3 EIF2AK1 EIF2AK2 EIF2B3 EIF3H EIF4A3 EIF4E3 EIF4G3 EIPR1 ELAC2 ELF1 ELF2 ELF4 ELOF1 ELOVL7 EMC2 EMD EML4 ENGASE ENOX2 ENTPD5 EPAS1 EPB41 EPB41L2 EPN2 EPS15 ERAP1 ERBIN ERCC8 ERGIC1 ERMAP ERN1 EVI5 EXOC6B EXOC7 EXOG EXOSC10 EXOSC8 EXT1 EXTL2 EYA3 EZH1 FAAP100 FAF1 FAM120B FAM133B FAM135A FAM13A FAM13B FAM161B FAM177A1 FAM199X FAM220A FAM76A FAM91A1 FANCA FANCL FANCM FARP1 FASN FASTKD4 FBLN2 FBXL13 FBXL17 FBXL18 FBXL3 FBXL4 FBXO11 FBXO31 FBXO42 FBXO48 FBXO5 FBXO8 FBXW11 FBXW7 FCHO2 FCSK FER1L6 FEZ2 FGD5 FHIP1A FIG4 FIP1L1 FITM2 FKBP14 FKBP9 FLII FLNA FLNB FLT1 FLT4 FN3KRP FNBP1L FNDC1 FNIP2 FOSL2 FOXD2 FOXJ3 FOXK1 FOXK2 FOXO1 FOXO3 FOXP1 FRK FUBP1 FZD6 FZR1 G3BP1 G3BP2 GAB1 GALNS GALNT15 GALNT7 GATAD1 GBE1 GCFC2 GCLM GDAP1 GDI1 GEM GEMIN5 GFPT1 GGA3 GID4 GIGYF1 GIN1 GINM1 GINS2 GLCCI1 GLOD4 GMEB1 GMFB GMPPB GMPR2 GNA11 GNAO1 GNB1 GNG12 GNPDA1 GOLGA4 GOSR1 GPATCH8 GPBP1 GPBP1L1 GPD1L GPR3 GPRIN3 GPS1 GRK6 GRSF1 GSE1 GTF2A1 GTF2B GTF2F2 GTF2H2C H3-3B H6PD HADHA HARS2 HBS1L HDAC1 HDGFL2 HDIP1 HEATR5B HEATR6 HECA HECTD3 HELZ HERC3 HEXIM1 HGS HIBADH HINT3 HIPK1 HMGB1 HMGN2 HMGXB3 HNRNPA0 HNRNPAB HNRNPDL HNRNPH1 HNRNPLL HNRNPM HNRNPR HOMER1 HOMEZ HP1BP3 HPRT1 HRH2 HROB HS1BP3 HS2ST1 HSD17B4 HSDL1 HSF1 HSPA4L HSPG2 HSPH1 HTATSF1 HUS1 HYAL2 HYCC1 IBTK ICMT IDS IFNGR1 IFRD2 IFT52 IGF2BP3 IGF2R IGFBP7 IGIP IGSF3 IL17RC IL17RD ILF3 INKA2 INPP5B INPP5K INSR INTS15 INTS2 INTS6 INTS8 IP6K1 IP6K2 IPO11 IPO5 IQSEC1 ISOC1 ITFG1 ITGB3BP ITGB8 ITM2B ITPR1 ITSN2 JAK1 JRK KANK2 KANSL1 KAT2A KATNAL1 KATNB1 KAZN KBTBD2 KBTBD8 KCNQ3 KCNS3 KCTD6 KDM1A KDM4A KDM4B KDM6B KEAP1 KGD4 KHSRP KIAA0319L KIAA0825 KIAA1191 KIAA2013 KIDINS220 KIF1B KIF2A KIF3C KLF10 KLHDC2 KLHL11 KLHL2 KLHL21 KLHL27 KLHL3 KLHL36 KLHL7 KLHL8 KMT2E KPNA2 KPNA6 KPNB1 L3MBTL3 LAMA2 LAMA4 LAMTOR3 LAPTM4A LAPTM4B LARP1 LARP1B LATS1 LATS2 LBH LDLRAP1 LEPR LHFPL2 LHFPL6 LIMD1 LIN54 LLGL1 LMNB2 LMO4 LMTK2 LONP1 LPIN1 LRBA LRCH1 LRIG2 LRP12 LRP8 LRRC41 LRRC47 LRRC8B LRRC8E LRRFIP2 LSM10 LSM6 LTV1 LUC7L3 LUZP1 LYPLA1 LYSMD3 LZIC LZTFL1 MACIR MACO1 MAFK MAGI1 MAGI3 MAML1 MAML3 MAMLD1 MAN1A2 MAN2A1 MANBA MANEA MAP1B MAP2K2 MAP2K4 MAP2K7 MAP3K1 MAP3K14 MAP3K3 MAP3K4 MAP3K5 MAP4 MAP7 MAP7D3 MAPKAPK3 MASP2 MAST2 MAST4 MATCAP2 MATN3 MATR3 MBLAC2 MBNL2 MBNL3 MBTD1 MBTPS1 MCC MCCC2 MCFD2 MCM7 MEAF6 MECP2 MED11 MED13 MED23 MED30 MEPCE METAP1 METTL16 METTL17 METTL23 METTL6 MEX3D MFAP3 MFN2 MFSD11 MFSD8 MGAT4B MICU2 MIDEAS MIER1 MIGA1 MINK1 MIPEP MITF MKS1 MLLT1 MLX MMD MMP14 MMP16 MMS22L MNT MOGS MON1A MORF4L2 MPC1 MPLKIP MPRIP MRM1 MRPL13 MRPL15 MRPL18 MRPL19 MRPL4 MRPL58 MRPS23 MRPS31 MSH2 MSH6 MSI2 MTA3 MTCL2 MTDH MTF2 MTG2 MTHFD1L MTIF2 MTM1 MTMR1 MTMR14 MTMR4 MTOR MTREX MTSS1 MTSS2 MTX3 MXRA7 MYBBP1A MYBL1 MYO19 MYO1C N4BP1 NAA15 NAE1 NAPEPLD NASP NBN NBPF1 NBPF3 NCDN NCOA1 NCOA2 NCOA3 NCOA5 NCOA7 NDC1 NDFIP1 NDNF NDST1 NDUFAF6 NDUFAF7 NECAP2 NEK1 NEK4 NEMF NEURL4 NFIC NFKB1 NFKBIA NFU1 NGLY1 NHLRC3 NHSL1 NHSL3 NICN1 NIPAL2 NIPAL3 NISCH NKIRAS1 NMNAT1 NOAZFP NOB1 NOC2L NOCT NPEPPS NPHP4 NR1D2 NRDC NSD1 NSF NSMCE2 NSRP1 NSUN4 NTAQ1 NUBPL NUDCD1 NUDCD3 NUDT9 NUFIP1 NUMB NUP43 NUP54 NUP85 NUP88 NUP93 NUS1 OCRL ODF2L OGFOD3 OGG1 ORC6 OSBPL10 OSBPL2 OSBPL3 OSER1 OSGIN2 OSTC OTUD4 OTUD6B OTX1 OXNAD1 OXR1 P4HB PABIR3 PABPC1 PAFAH1B1 PAFAH2 PAG1 PAIP2 PALLD PAM PAN3 PANK3 PANK4 PAPOLG PAQR3 PARD6B PBRM1 PCCA PCGF1 PCMT1 PCMTD2 PCNX1 PDAP1 PDCD2 PDE10A PDE12 PDE7A PDE7B PDE8B PDGFRB PDHB PDIK1L PDK2 PDLIM5 PDP1 PDP2 PDPR PDS5B PELI1 PEMT PEX10 PEX12 PEX14 PEX7 PFDN1 PHACTR2 PHACTR4 PHF14 PHF20L1 PHF6 PHLPP2 PHTF1 PHYKPL PIAS4 PIEZO1 PIGK PIGL PIMREG PIP5K1C PITHD1 PITPNA PKD2 PKN2 PLEKHA8 PLEKHF2 PLEKHG1 PLEKHM2 PLK4 PLOD3 PLPP1 PLXNB1 PLXNB3 PMPCB PMS2 PNISR PNN PNPLA8 PNRC2 POC5 POLR1D POLR1F POLR2E POMGNT1 POP1 PPA2 PPARGC1B PPIL4 PPIP5K2 PPM1B PPM1G PPP1CB PPP1R21 PPP1R8 PPP1R9B PPP3CA PPP4R2 PRDM2 PREB PRELID2 PRELID3B PREPL PRKAR2A PRKCA PRKCD PRKCE PRKCZ PRKD3 PRKDC PRORP PROSER1 PRPF38A PRPF38B PRPF39 PRPSAP1 PRRT3 PRXL2B PSEN1 PSKH1 PSMA5 PSMB1 PSMB2 PSMC3IP PSMD12 PSMD6 PSME3IP1 PSPN PTBP1 PTBP2 PTDSS1 PTGFRN PTK2 PTP4A2 PTPN22 PTPN23 PTPRF PTPRG PTPRK PUF60 PUM1 PUM2 PURA PUS10 PUS7 PWWP2A PXDN PXK QKI R3HDM4 RAB11FIP4 RAB11FIP5 RAB1A RAB2A RAB2B RAB33B RABEP1 RAC1 RAD18 RAD21 RAD50 RAD54L2 RAE1 RAF1 RAI1 RALA RALGAPA1 RALGAPB RANBP3 RAP1GDS1 RAP2A RAP2C RAPGEF2 RARS1 RASGRF2 RASGRP3 RAVER2 RB1 RB1CC1 RBBP4 RBL2 RBM23 RBM26 RBM38 RBM39 RBM6 RBMX RBMX2 RCAN3 RCBTB1 RCC1 RCC2 RCHY1 RDH14 REL REPS1 RER1 RERE REST RETREG3 REV3L REXO1 RFC3 RFT1 RGMB RHBDF2 RIPK2 RLF RMND1 RNF114 RNF126 RNF144A RNF146 RNF167 RNF19A RNF217 RNF43 RNF44 RNF6 ROBO1 ROCK2 ROR1 RPAP2 RPGRIP1L RPL30 RPL5 RPP14 RPS6KA1 RPS6KA2 RPS6KB1 RPTOR RRM2B RSBN1 RSPH3 RTCA RTEL1 RTL8A RTN4 RUFY3 RYBP SACK1D SACM1L SACS SAMD14 SAMD9L SANBR SAR1B SASH1 SBNO2 SCAF8 SCAMP1 SCAP SCARF1 SCD5 SCMH1 SCO1 SCOC SCP2 SCRN1 SDHB SEC13 SEC22C SEC23A SEC24D SEC31A SEL1L SELENOI SELENON SEMA3F SEMA3G SEMA4F SERINC1 SERINC3 SERINC5 SERTAD2 SESN1 SETD2 SETD5 SETD7 SETDB2 SF3A2 SF3A3 SF3B3 SFPQ SFT2D1 SGCE SGK1 SGMS2 SGO1 SGTA SGTB SH3BP5 SH3GLB1 SH3PXD2B SH3RF1 SHCBP1 SHISA5 SHQ1 SIKE1 SIPA1L1 SKI SKP1 SLC10A3 SLC10A7 SLC12A2 SLC12A4 SLC12A9 SLC16A13 SLC25A13 SLC25A14 SLC25A15 SLC25A23 SLC25A32 SLC25A33 SLC25A53 SLC26A2 SLC30A6 SLC30A7 SLC35A3 SLC35D1 SLC36A1 SLC38A7 SLC38A9 SLC39A11 SLC44A2 SLC45A4 SLC4A1AP SLC4A7 SLC5A6 SLC60A2 SLC66A3 SLC71A1 SLC7A1 SLC7A6 SLC8A1 SLC9A1 SLC9A6 SLC9B2 SLMAP SMAD9 SMAP1 SMAP2 SMARCA1 SMARCA5 SMARCC1 SMARCD2 SMC6 SMCR8 SMG6 SMIM12 SMURF1 SMURF2 SMYD5 SNAI1 SNAI2 SNRK SNTB1 SNTB2 SNX11 SNX13 SNX2 SNX24 SNX6 SNX8 SNX9 SOCS5 SOS1 SOS2 SP4 SPAG1 SPAG9 SPART SPATA2 SPATA31H1 SPCS3 SPDYE3 SPEN SPG7 SPIDR SPOP SPRED2 SPSB1 SPTBN1 SQSTM1 SRBD1 SRC SREBF1 SREK1 SRFBP1 SRGAP3 SRP72 SRPK2 SRRT SRSF11 SRSF4 SRSF6 SRSF7 SS18L1 SSX2IP ST3GAL2 ST7L STAMBP STARD13 STARD4 STAT3 STAT5B STAU1 STAU2 STK10 STK11 STK24 STK4 STMN1 STON1 STPG1 STRADA STRIP1 STRN STRN3 STT3B STX7 STXBP5 SUCLG2 SULF1 SUMF1 SUMO2 SUN1 SUPT16H SUZ12 SYF2 SYNC SYNE1 SYNJ2 SYNRG SYPL1 SZRD1 SZT2 TAB2 TACO1 TAF15 TAF2 TAF4 TAMM41 TANC2 TANGO6 TASOR TAX1BP1 TBC1D16 TBC1D31 TBC1D32 TBC1D5 TBC1D9 TBC1D9B TBCK TBP TBPL1 TCEAL1 TCF3 TCFL5 TCTA TECPR1 TENT2 TENT4B TERF2 TERF2IP TESK2 TET3 TEX2 TFB1M THADA THAP6 THG1L THOP1 THRAP3 THUMPD2 TIAM2 TICAM1 TIE1 TIFA TIGD2 TIGD6 TIMM44 TINF2 TLCD3A TMA16 TMCO4 TMED4 TMEM11 TMEM131L TMEM167A TMEM167B TMEM168 TMEM18 TMEM181 TMEM184C TMEM185A TMEM200A TMEM201 TMEM242 TMEM259 TMEM50A TMEM64 TMEM65 TMEM94 TMLHE TMTC4 TMUB2 TNFAIP3 TNPO1 TNRC6C TNS3 TOB1 TOM1L1 TOM1L2 TOMM34 TOP1 TP73 TPBG TPP2 TRA2A TRAIP TRAK1 TRANK1 TRAPPC12 TRAPPC3 TRAPPC6B TRAPPC9 TRIM2 TRIM33 TRIM56 TRIM62 TRIQK TRMT11 TRMT13 TRNT1 TRRAP TSC22D4 TSLIG3A TTC7A TTYH3 TUBB1 TULP4 TXLNA TXNDC15 UBE2D3 UBE2E1 UBE2J2 UBE2O UBE2V2 UBE2Z UBE4B UBL3 UBL4A UBLCP1 UBP1 UBR4 UBR5 UBXN6 UCKL1 UGGT2 UHRF1 UIMC1 ULBP3 ULK2 URGCP USB1 USO1 USP12 USP22 USP24 USP32 USP33 USP36 USP38 USP42 USP45 USP46 USP48 USPL1 UTP11 UTP15 UTP23 UTP3 UTP4 UTRN VAC14 VAMP3 VANGL1 VBP1 VCPIP1 VDAC1 VEZF1 VGLL4 VHL VMA21 VPS13B VPS13D VPS25 VPS41 VPS53 VRK2 VWA8 WASF1 WASF2 WBP4 WDFY2 WDFY3 WDPCP WDR18 WDR27 WDR36 WDR47 WDR48 WDR59 WDR6 WDR82 WDTC1 WIPI2 WWOX WWP1 WWP2 XAB2 XPO1 XPO4 XYLB XYLT2 YBX1 YIPF1 YIPF4 YIPF5 YPEL2 YPEL5 YWHAE YWHAQ ZBTB2 ZBTB4 ZBTB40 ZBTB7A ZC3H18 ZC3H3 ZCCHC14 ZDHHC18 ZDHHC20 ZDHHC7 ZDHHC9 ZFAND1 ZFAT ZFHX3 ZFP41 ZFP62 ZFP64 ZFP69 ZFPM2 ZFYVE1 ZFYVE16 ZFYVE9 ZHX2 ZHX3 ZKSCAN1 ZKSCAN5 ZMIZ2 ZMPSTE24 ZMYM1 ZMYM2 ZMYM4 ZNF16 ZNF217 ZNF275 ZNF276 ZNF277 ZNF280C ZNF286A ZNF326 ZNF335 ZNF34 ZNF346 ZNF354B ZNF362 ZNF366 ZNF423 ZNF445 ZNF449 ZNF469 ZNF512B ZNF557 ZNF608 ZNF623 ZNF627 ZNF652 ZNF7 ZNF789 ZNF827 ZNHIT6 ZNRF2 ZSCAN21 ZSWIM3 ZSWIM6 ZUP1 ZZZ3
